Paper: PMC10115638 (part 3 of 6)
Source: Rummagene, which extracts columns of genes from supplementary tables. Genes are given as human symbols even where the study used another organism, and not in the table's order.

Column: 41591_2023_2255_MOESM4_ESM.xlsx-A_IDH_deletions-Unnamed_6; 41591_2023_2255_MOESM4_ESM.xlsx-DMG_H3K27_deletions-Unnamed_24
Caption: methylation classes (Fig. 1c, Extended Data Fig. 1 and Supplementary Table 1). Besides LGG (**2**)  Supplementary Table 2
Genes (265): A1BG, ACP4, ASPDH, AURKC, BRSK1, C19orf18, C19orf81, CACNG6, CACNG7, CACNG8, CCDC106, CD33, CDC42EP5, CEACAM18, CHMP2A, CLDND2, CLEC11A, CNOT3, COX6B2, CTU1, DNAAF3, DPRX, DUXA, EMC10, EPN1, EPS8L1, ERVV-1, ERVV-2, ETFB, FCAR, FIZ1, FPR1, FPR2, FPR3, GALP, GARIN5A, GARIN5B, GP6, GPR32, HAS1, HSPBP1, IGLON5, IL11, ISOC2, JOSD2, KIR2DL1, KIR2DL3, KIR2DL4, KIR2DS4, KIR3DL1, KIR3DL2, KIR3DL3, KLK1, KLK10, KLK11, KLK12, KLK13, KLK14, KLK15, KLK2, KLK3, KLK4, KLK5, KLK6, KLK7, KLK8, KLK9, KMT5C, LAIR1, LAIR2, LENG1, LENG8, LENG9, LILRA1, LILRA2, LILRA3, LILRA4, LILRA5, LILRA6, LILRB1, LILRB2, LILRB3, LILRB4, LILRB5, LIM2, LRRC4B, MBOAT7, MYADM, MYBPC2, MZF1, NAT14, NCR1, NDUFA3, NKG7, NLRP11, NLRP12, NLRP13, NLRP2, NLRP4, NLRP5, NLRP7, NLRP8, NLRP9, OSCAR, PEG3, PPP1R12C, PPP2R1A, PPP6R1, PRKCG, PRPF31, PTPRH, RDH13, RFPL4A, RPL28, RPS5, RPS9, SBK2, SBK3, SHANK1, SHISA7, SIGLEC10, SIGLEC12, SIGLEC14, SIGLEC5, SIGLEC6, SIGLEC7, SIGLEC8, SIGLEC9, SIGLECL1, SLC27A5, SPACA6, SPIB, SSC5D, SYT3, SYT5, TARM1, TFPT, TMC4, TMEM150B, TMEM190, TMEM238, TMEM86B, TNNI3, TNNT1, TRIM28, TSEN34, TTYH1, U2AF2, UBE2M, UBE2S, USP29, VN1R1, VN1R2, VN1R4, VSIG10L, VSTM1, ZBTB45, ZFP28, ZIK1, ZIM2, ZIM3, ZNF132, ZNF134, ZNF135, ZNF154, ZNF160, ZNF17, ZNF175, ZNF211, ZNF256, ZNF264, ZNF274, ZNF28, ZNF304, ZNF320, ZNF324, ZNF324B, ZNF329, ZNF331, ZNF347, ZNF350, ZNF415, ZNF416, ZNF417, ZNF418, ZNF419, ZNF432, ZNF444, ZNF446, ZNF460, ZNF468, ZNF470, ZNF471, ZNF480, ZNF497, ZNF524, ZNF525, ZNF528, ZNF530, ZNF534, ZNF543, ZNF544, ZNF547, ZNF548, ZNF549, ZNF550, ZNF551, ZNF552, ZNF577, ZNF578, ZNF579, ZNF580, ZNF581, ZNF582, ZNF583, ZNF584, ZNF586, ZNF587, ZNF587B, ZNF600, ZNF606, ZNF610, ZNF611, ZNF613, ZNF614, ZNF615, ZNF616, ZNF628, ZNF649, ZNF665, ZNF667, ZNF671, ZNF677, ZNF701, ZNF71, ZNF749, ZNF761, ZNF765, ZNF766, ZNF772, ZNF773, ZNF776, ZNF784, ZNF787, ZNF8, ZNF805, ZNF808, ZNF813, ZNF814, ZNF816, ZNF816-ZNF321P, ZNF83, ZNF835, ZNF836, ZNF837, ZNF841, ZNF845, ZNF865, ZNF880, ZSCAN1, ZSCAN18, ZSCAN22, ZSCAN4, ZSCAN5A, ZSCAN5B

Column: 41591_2023_2255_MOESM4_ESM.xlsx-LGG_MYB_L1_deletions-Extended_Data_Table_2_Significant_regions_of_DNA_copy-number_alterations_by_DNA_methylation_class
Caption: methylation classes (Fig. 1c, Extended Data Fig. 1 and Supplementary Table 1). Besides LGG (**2**)  Supplementary Table 2
Genes (41): ABRACL, ADAT2, ADGRG6, AHI1, AIG1, ARFGEF3, BCLAF1, CCDC28A, CITED2, ECT2L, FUCA2, HEBP2, HECA, HIVEP2, IFNGR1, IL20RA, IL22RA2, LTV1, MAP3K5, MAP7, MTFR2, MYB, NHSL1, NMBR, OLIG3, PBOV1, PDE7B, PERP, PEX3, PEX7, PHACTR2, PLAGL1, REPS1, SF3B5, SLC35D3, STX11, TNFAIP3, TXLNB, UTRN, VTA1, ZC2HC1B

Column: 41591_2023_2255_MOESM4_ESM.xlsx-LGG_MYB_L1_deletions-Unnamed_2
Caption: methylation classes (Fig. 1c, Extended Data Fig. 1 and Supplementary Table 1). Besides LGG (**2**)  Supplementary Table 2
Genes (48): OR10AG1, OR4A15, OR4A16, OR4C11, OR4C15, OR4C16, OR4C6, OR4P4, OR4S2, OR5AP2, OR5AR1, OR5AS1, OR5D13, OR5D14, OR5D16, OR5D18, OR5F1, OR5I1, OR5J2, OR5L1, OR5L2, OR5M1, OR5M10, OR5M11, OR5M3, OR5M8, OR5M9, OR5T1, OR5T2, OR5T3, OR5W2, OR8H1, OR8H2, OR8H3, OR8I2, OR8J1, OR8J3, OR8K1, OR8K3, OR8K5, OR8U1, OR8U3, OR8U8, OR9G1, OR9G4, OR9G9, TRIM48, TRIM51

Column: 41591_2023_2255_MOESM4_ESM.xlsx-PXA_deletions-Unnamed_2
Caption: methylation classes (Fig. 1c, Extended Data Fig. 1 and Supplementary Table 1). Besides LGG (**2**)  Supplementary Table 2
Genes (18): OR10AG1, OR5AS1, OR5D16, OR5F1, OR5I1, OR5J2, OR5T1, OR5T2, OR5T3, OR5W2, OR8H1, OR8H2, OR8H3, OR8I2, OR8J3, OR8K3, OR8K5, TRIM51

Column: 41591_2023_2255_MOESM4_ESM.xlsx-PXA_deletions-Unnamed_5
Caption: methylation classes (Fig. 1c, Extended Data Fig. 1 and Supplementary Table 1). Besides LGG (**2**)  Supplementary Table 2
Genes (16): OR11G2, OR11H2, OR11H6, OR4K1, OR4K13, OR4K14, OR4K15, OR4K17, OR4K2, OR4K5, OR4L1, OR4M1, OR4N2, OR4N5, OR4Q3, POTEM

Column: 41591_2023_2255_MOESM4_ESM.xlsx-HGG_ped_RTK_amplifications-Extended_Data_Table_2_Significant_regions_of_DNA_copy-number_alterations_by_DNA_methylation_class
Caption: methylation classes (Fig. 1c, Extended Data Fig. 1 and Supplementary Table 1). Besides LGG (**2**)  Supplementary Table 2
Genes (23): AKAP9, ANKIB1, CALCR, CDK14, CDK6, CFAP69, CLDN12, CYP51A1, FAM133B, FZD1, GATAD1, GTPBP10, HEPACAM2, KRIT1, LRRD1, MTERF1, PEX1, RBM48, SAMD9, SAMD9L, STEAP1, STEAP2, VPS50

Column: 41591_2023_2255_MOESM4_ESM.xlsx-HGG_ped_RTK_amplifications-Unnamed_2
Caption: methylation classes (Fig. 1c, Extended Data Fig. 1 and Supplementary Table 1). Besides LGG (**2**)  Supplementary Table 2
Genes (12): CCT6A, EGFR, LANCL2, MRPS17, NIPSNAP2, PSPH, SEC61G, SEPTIN14, SUMF2, VOPP1, VSTM2A, ZNF713

Column: 41591_2023_2255_MOESM4_ESM.xlsx-HGG_ped_RTK_deletions-Unnamed_2; 41591_2023_2255_MOESM4_ESM.xlsx-MB_SHH_adult_deletions-Extended_Data_Table_2_Significant_regions_of_DNA_copy-number_alterations_by_DNA_methylation_class
Caption: methylation classes (Fig. 1c, Extended Data Fig. 1 and Supplementary Table 1). Besides LGG (**2**)  Supplementary Table 2
Genes (8): OR10AG1, OR5AS1, OR5D16, OR5F1, OR5I1, OR5W2, OR8I2, TRIM51

Column: 41591_2023_2255_MOESM4_ESM.xlsx-HGG_ped_RTK_deletions-Unnamed_7; 41591_2023_2255_MOESM4_ESM.xlsx-ETMR_deletions-Unnamed_16
Caption: methylation classes (Fig. 1c, Extended Data Fig. 1 and Supplementary Table 1). Besides LGG (**2**)  Supplementary Table 2
Genes (6): FOXA1, MIPOL1, NKX2-8, PAX9, SLC25A21, SSTR1

Column: 41591_2023_2255_MOESM4_ESM.xlsx-HGG_ped_RTK_deletions-Unnamed_8
Caption: methylation classes (Fig. 1c, Extended Data Fig. 1 and Supplementary Table 1). Besides LGG (**2**)  Supplementary Table 2
Genes (23): CBLN2, CCDC102B, CD226, CDH19, CDH7, DOK6, DSEL, HMSD, NETO1, RTTN, SERPINB10, SERPINB11, SERPINB12, SERPINB13, SERPINB2, SERPINB3, SERPINB4, SERPINB5, SERPINB7, SERPINB8, SOCS6, TMX3, VPS4B

Column: 41591_2023_2255_MOESM4_ESM.xlsx-HGG_MYCN_deletions-Extended_Data_Table_2_Significant_regions_of_DNA_copy-number_alterations_by_DNA_methylation_class
Caption: methylation classes (Fig. 1c, Extended Data Fig. 1 and Supplementary Table 1). Besides LGG (**2**)  Supplementary Table 2
Genes (35): KRT10, KRT12, KRT20, KRT222, KRT23, KRT24, KRT25, KRT26, KRT27, KRT28, KRT39, KRT40, KRTAP1-1, KRTAP1-3, KRTAP1-5, KRTAP2-1, KRTAP2-2, KRTAP2-4, KRTAP3-1, KRTAP3-2, KRTAP3-3, KRTAP4-1, KRTAP4-11, KRTAP4-12, KRTAP4-2, KRTAP4-3, KRTAP4-4, KRTAP4-5, KRTAP4-6, KRTAP4-7, KRTAP4-8, KRTAP4-9, KRTAP9-1, KRTAP9-2, SMARCE1

Column: 41591_2023_2255_MOESM4_ESM.xlsx-HGG_MYCN_deletions-Unnamed_2
Caption: methylation classes (Fig. 1c, Extended Data Fig. 1 and Supplementary Table 1). Besides LGG (**2**)  Supplementary Table 2
Genes (25): ACTA2, ANKRD22, ATAD1, CH25H, FAS, IFIT1, IFIT1B, IFIT2, IFIT3, IFIT5, KIF20B, KLLN, LIPA, LIPF, LIPJ, LIPK, LIPM, LIPN, MINPP1, PANK1, PAPSS2, PTEN, RNLS, SLC16A12, STAMBPL1

Column: 41591_2023_2255_MOESM4_ESM.xlsx-HGG_MYCN_deletions-Unnamed_4; 41591_2023_2255_MOESM4_ESM.xlsx-HGG_H3G34_deletions-Unnamed_5
Caption: methylation classes (Fig. 1c, Extended Data Fig. 1 and Supplementary Table 1). Besides LGG (**2**)  Supplementary Table 2
Genes (25): AMBN, AMTN, CABS1, CSN1S1, CSN2, CSN3, ENAM, FDCSP, HTN1, HTN3, JCHAIN, MUC7, ODAM, OPRPN, PRR27, RUFY3, SMR3A, SMR3B, STATH, SULT1B1, SULT1E1, UGT2A1, UGT2A2, UGT2B4, UTP3

Column: 41591_2023_2255_MOESM4_ESM.xlsx-HGG_MYCN_deletions-Unnamed_5; 41591_2023_2255_MOESM4_ESM.xlsx-ATRT_SHH_deletions-Unnamed_3
Caption: methylation classes (Fig. 1c, Extended Data Fig. 1 and Supplementary Table 1). Besides LGG (**2**)  Supplementary Table 2
Genes (5): ADAM28, ADAM7, ADAMDEC1, NEFL, NEFM

Column: 41591_2023_2255_MOESM4_ESM.xlsx-HGG_MYCN_deletions-Unnamed_6
Caption: methylation classes (Fig. 1c, Extended Data Fig. 1 and Supplementary Table 1). Besides LGG (**2**)  Supplementary Table 2
Genes (45): OR10AG1, OR4C11, OR4C16, OR4C6, OR4P4, OR4S2, OR5AK2, OR5AP2, OR5AR1, OR5AS1, OR5D13, OR5D14, OR5D16, OR5D18, OR5F1, OR5I1, OR5J2, OR5L1, OR5L2, OR5M1, OR5M10, OR5M11, OR5M3, OR5M8, OR5M9, OR5T1, OR5T2, OR5T3, OR5W2, OR8H1, OR8H2, OR8H3, OR8I2, OR8J1, OR8J3, OR8K1, OR8K3, OR8K5, OR8U1, OR8U3, OR8U8, OR9G1, OR9G4, OR9G9, TRIM51

Column: 41591_2023_2255_MOESM4_ESM.xlsx-IHG_amplifications-Extended_Data_Table_2_Significant_regions_of_DNA_copy-number_alterations_by_DNA_methylation_class
Caption: methylation classes (Fig. 1c, Extended Data Fig. 1 and Supplementary Table 1). Besides LGG (**2**)  Supplementary Table 2
Genes (11): ALK, BABAM2, CLIP4, FOSL2, PCARE, PLB1, PPP1CB, SPDYA, TOGARAM2, TRMT61B, WDR43

Column: 41591_2023_2255_MOESM4_ESM.xlsx-IHG_deletions-Extended_Data_Table_2_Significant_regions_of_DNA_copy-number_alterations_by_DNA_methylation_class; 41591_2023_2255_MOESM4_ESM.xlsx-Schwannoma_deletions-Extended_Data_Table_2_Significant_regions_of_DNA_copy-number_alterations_by_DNA_methylation_class
Caption: methylation classes (Fig. 1c, Extended Data Fig. 1 and Supplementary Table 1). Besides LGG (**2**)  Supplementary Table 2
Genes (22): OR10AG1, OR4A15, OR4A16, OR4C11, OR4C15, OR4C16, OR4C6, OR4P4, OR4S2, OR5AS1, OR5D13, OR5D14, OR5D16, OR5D18, OR5F1, OR5I1, OR5L1, OR5L2, OR5W2, OR8I2, TRIM48, TRIM51

Column: 41591_2023_2255_MOESM4_ESM.xlsx-IHG_deletions-Unnamed_2; 41591_2023_2255_MOESM4_ESM.xlsx-MPE_deletions-Unnamed_2
Caption: methylation classes (Fig. 1c, Extended Data Fig. 1 and Supplementary Table 1). Besides LGG (**2**)  Supplementary Table 2
Genes (20): AMTN, CABS1, CSN1S1, CSN2, CSN3, FDCSP, HTN1, HTN3, MUC7, ODAM, OPRPN, PRR27, SMR3A, SMR3B, STATH, SULT1B1, SULT1E1, UGT2A1, UGT2A2, UGT2B4

Column: 41591_2023_2255_MOESM4_ESM.xlsx-IHG_deletions-Unnamed_4
Caption: methylation classes (Fig. 1c, Extended Data Fig. 1 and Supplementary Table 1). Besides LGG (**2**)  Supplementary Table 2
Genes (5): DCBLD1, GOPC, NUS1, ROS1, VGLL2

Column: 41591_2023_2255_MOESM4_ESM.xlsx-IHG_deletions-Unnamed_6; 41591_2023_2255_MOESM4_ESM.xlsx-CPH_ADM_deletions-Unnamed_4
Caption: methylation classes (Fig. 1c, Extended Data Fig. 1 and Supplementary Table 1). Besides LGG (**2**)  Supplementary Table 2
Genes (706): AADAT, AASDH, ABCE1, ABCG2, ABHD18, ABLIM2, ABRAXAS1, ACOX3, ACSL1, ADAD1, ADAM29, ADAMTS3, ADD1, ADGRA3, ADGRL3, ADH1A, ADH1B, ADH1C, ADH4, ADH5, ADH6, ADH7, ADRA2C, AFAP1, AFF1, AFG2A, AFM, AFP, AGA, AIMP1, ALB, ALPK1, AMBN, AMTN, ANAPC10, ANAPC4, ANK2, ANKRD17, ANKRD37, ANKRD50, ANTXR2, ANXA10, ANXA3, ANXA5, AP1AR, APBB2, ARAP2, AREG, ARFIP1, ARHGAP10, ARHGAP24, ARHGEF38, ARL9, ARLN, ARSJ, ART3, ASB5, ASIC5, ASPNAT, ATOH1, ATP10D, ATP5ME, ATP8A1, BANK1, BBS12, BBS7, BDH2, BEND4, BLOC1S4, BLTP1, BMP2K, BMP3, BMPR1B, BOD1L1, BST1, BTC, C1QTNF7, C4orf17, C4orf33, C4orf36, C4orf46, C4orf51, CABS1, CAMK2D, CASP3, CASP6, CBR4, CC2D2A, CCDC110, CCDC149, CCDC158, CCKAR, CCNA2, CCNG2, CCNI, CCSER1, CD38, CDKL2, CDKN2AIP, CDS1, CENPC, CENPE, CENPU, CEP135, CEP44, CFAP184, CFAP299, CFAP96, CFAP97, CFI, CHIC2, CHRNA9, CISD2, CLCN3, CLDN22, CLDN24, CLGN, CLNK, CLOCK, CLRN2, CNGA1, CNOT6L, COL25A1, COMMD8, COPS4, COQ2, CORIN, COX18, COX7B2, CPE, CPEB2, CPLX1, CPZ, CRACD, CRMP1, CSN1S1, CSN2, CSN3, CTBP1, CTSO, CWH43, CXCL1, CXCL10, CXCL11, CXCL13, CXCL2, CXCL3, CXCL5, CXCL6, CXCL8, CXCL9, CXXC4, CYP2U1, CYP4V2, CYTL1, DAPP1, DCAF16, DCAF4L1, DCHS2, DCK, DCLK2, DCTD, DCUN1D4, DDIT4L, DDX60, DDX60L, DEFB131A, DGKQ, DHX15, DKK2, DMP1, DNAJB14, DOK7, DRD5, DSPP, DTHD1, DUX4, EDNRA, EGF, EIF4E, ELF2, ELMOD2, ELOVL6, EMCN, ENAM, ENOPH1, ENPEP, ENPP6, EPGN, EPHA5, EREG, ERVMER34-1, ETFDH, ETNPPL, EVC, EVC2, EXOC1, EXOSC9, F11, FABP2, FAM114A1, FAM13A, FAM149A, FAM184B, FAM193A, FAM241A, FAM47E, FAM47E-STBD1, FAM53A, FAT1, FAT4, FBXL5, FBXO8, FBXW7, FDCSP, FGA, FGB, FGF2, FGF5, FGFBP1, FGFBP2, FGFR3, FGFRL1, FGG, FHDC1, FHIP1A, FIP1L1, FNIP2, FRAS1, FREM3, FRG1, FRG2, FRYL, FSTL5, G3BP2, GAB1, GABRA2, GABRA4, GABRB1, GABRG1, GAK, GALNT7, GALNTL6, GAR1, GASK1B, GATB, GBA3, GC, GK2, GK3, GLRA3, GLRB, GNPDA2, GNRHR, GPM6A, GPR78, GPRIN3, GRIA2, GRID2, GRK4, GRPEL1, GRSF1, GRXCR1, GSTCD, GSX2, GUCY1A1, GUCY1B1, GUF1, GYPA, GYPB, GYPE, H2AZ1, HADH, HAND2, HAUS3, HELQ, HELT, HERC3, HERC5, HERC6, HGFAC, HHIP, HMGB2, HMX1, HNRNPD, HNRNPDL, HOPX, HPF1, HPGD, HPGDS, HPSE, HS3ST1, HSD17B11, HSD17B13, HSPA4L, HTN1, HTN3, HTRA3, HTT, IBSP, IDUA, IGFBP7, IL15, IL2, IL21, ING2, INPP4B, INTS12, INTU, IRF2, JADE1, JAKMIP1, JCHAIN, KCNIP4, KCTD8, KDR, KIAA0232, KIT, KLB, KLF3, KLHL2, KLHL5, KLHL8, KLKB1, LAMTOR3, LAP3, LARP1B, LARP7, LCORL, LDB2, LEF1, LETM1, LGI2, LIAS, LIMCH1, LIN54, LNX1, LRAT, LRBA, LRIT3, LRP2BP, LRPAP1, LRRC66, LSM6, LYAR, MAB21L2, MAD2L1, MAEA, MAML3, MAN2B2, MANBA, MAP9, MAPK10, MARCHF1, MCUB, MED28, MEPE, METAP1, METTL14, MFAP3L, MFSD8, MGARP, MGST2, MMAA, MMRN1, MND1, MOB1B, MRFAP1, MRFAP1L1, MRPL1, MRPS18C, MSANTD1, MSMO1, MSX1, MTHFD2L, MTNR1A, MTTP, MUC7, MXD4, MYL5, MYOZ2, N4BP2, NAA11, NAA15, NAAA, NAF1, NAP1L5, NCAPG, NDNF, NDST3, NDST4, NDUFC1, NEIL3, NEK1, NELFA, NEUROG2, NFKB1, NFXL1, NICOL1, NIPAL1, NKX3-2, NKX6-1, NMU, NOA1, NOAZFP, NOCT, NOP14, NPFFR2, NPNT, NPY1R, NPY2R, NPY5R, NR3C2, NSD2, NSG1, NSUN7, NUDT6, NUDT9, NUP54, NWD2, OCIAD1, OCIAD2, ODAM, ODAPH, OPRPN, OSTC, OTOP1, OTUD4, PABPC4L, PACRGL, PAICS, PALLD, PAPSS1, PAQR3, PARM1, PCDH10, PCDH18, PCDH7, PCGF3, PDCL2, PDE5A, PDE6B, PDGFC, PDGFRA, PDHA2, PDLIM3, PDLIM5, PDS5A, PF4, PF4V1, PGCKA1, PGM2, PGRMC2, PHOX2B, PI4K2B, PIGG, PIGY, PITX2, PKD2, PLA2G12A, PLAC8, PLK4, PLRG1, POLN, POLR2B, POU4F2, PPA2, PPARGC1A, PPAT, PPBP, PPEF2, PPID, PPM1K, PPP2R2C, PPP3CA, PRDM5, PRDM8, PRIMPOL, PRKG2, PRMT9, PROM1, PRR27, PRSS12, PRSS48, PSAPL1, PTPN13, PTTG2, QDPR, QRFPR, RAB28, RAB33B, RAP1GDS1, RAPGEF2, RASGEF1B, RASL11B, RASSF6, RBM46, RBM47, RBPJ, RCHY1, RELL1, REST, RFC1, RGS12, RHOH, RNF150, RNF175, RNF212, RNF4, RPL34, RPL9, RPS3A, RRH, RUFY3, RWDD4, RXFP1, S100P, SAP30, SCARB2, SCD5, SCFD2, SCLT1, SCOC, SCRG1, SDAD1, SEC24B, SEC24D, SEC31A, SEL1L3, SEPSECS, SEPTIN11, SETD7, SFRP2, SGCB, SGMS2, SH3BP2, SH3D19, SH3RF1, SH3TC1, SHISA3, SHROOM3, SLAIN2, SLBP, SLC10A4, SLC10A6, SLC10A7, SLC25A31, SLC25A4, SLC26A1, SLC2A9, SLC30A9, SLC34A2, SLC39A8, SLC49A3, SLC4A4, SLC75A1, SLC7A11, SLC9B1, SLC9B2, SLIT2, SMAD1, SMARCA5, SMARCAD1, SMIM14, SMIM20, SMIM43, SMR3A, SMR3B, SNCA, SNX25, SOD3, SORBS2, SORCS2, SOWAHB, SPARCL1, SPATA18, SPATA4, SPCS3, SPINK2, SPMIP2, SPOCK3, SPON2, SPP1, SPRY1, SRD5A3, SRP72, STAP1, STATH, STBD1, STIM2, STK32B, STOX2, STPG2, STX18, SULT1B1, SULT1E1, SYNPO2, SYT16, TACC3, TACR3, TADA2B, TAPT1, TBC1D1, TBC1D14, TBC1D19, TBC1D9, TBCK, TDO2, TEC, TECRL, TET2, THAP6, THAP9, TIFA, TIGD2, TIGD4, TKTL2, TLL1, TLR1, TLR10, TLR2, TLR3, TLR6, TMA16, TMEM128, TMEM129, TMEM131L, TMEM144, TMEM150C, TMEM154, TMEM156, TMEM165, TMEM175, TMEM184C, TMEM192, TMEM33, TMPRSS11A, TMPRSS11B, TMPRSS11D, TMPRSS11E, TMPRSS11F, TNIP2, TNIP3, TRAM1L1, TRAPPC11, TRIM2, TRIM60, TRIM61, TRIML1, TRIML2, TRMT10A, TRMT44, TRPC3, TSPAN5, TTC29, TXK, UBA6, UBE2D3, UBE2K, UCHL1, UCP1, UFSP2, UGDH, UGT2A1, UGT2A2, UGT2A3, UGT2B10, UGT2B11, UGT2B15, UGT2B17, UGT2B28, UGT2B4, UGT2B7, UGT8, UNC5C, USO1, USP17L2, USP17L5, USP38, USP46, USP53, UTP3, UVSSA, VEGFC, WDFY3, WDR1, WDR17, WDR19, WFS1, WWC2, YIPF7, YTHDC1, ZAR1, ZBED11, ZBTB49, ZCCHC4, ZFP42, ZFYVE28, ZGRF1, ZNF141, ZNF518B, ZNF595, ZNF718, ZNF721, ZNF732, ZNF827

Column: 41591_2023_2255_MOESM4_ESM.xlsx-HGG_midline_deletions-Extended_Data_Table_2_Significant_regions_of_DNA_copy-number_alterations_by_DNA_methylation_class
Caption: methylation classes (Fig. 1c, Extended Data Fig. 1 and Supplementary Table 1). Besides LGG (**2**)  Supplementary Table 2
Genes (25): CDKN2A, CDKN2B, DMRTA1, ELAVL2, FOCAD, HACD4, IFNA1, IFNA10, IFNA13, IFNA14, IFNA16, IFNA17, IFNA2, IFNA21, IFNA4, IFNA5, IFNA6, IFNA7, IFNA8, IFNB1, IFNE, IFNW1, KLHL9, MTAP, TUSC1

Column: 41591_2023_2255_MOESM4_ESM.xlsx-HGG_midline_deletions-Unnamed_2
Caption: methylation classes (Fig. 1c, Extended Data Fig. 1 and Supplementary Table 1). Besides LGG (**2**)  Supplementary Table 2
Genes (20): OR10AG1, OR4A15, OR4C11, OR4C15, OR4C16, OR4C6, OR4P4, OR4S2, OR5AS1, OR5D13, OR5D14, OR5D16, OR5D18, OR5F1, OR5I1, OR5L1, OR5L2, OR5W2, OR8I2, TRIM51

Column: 41591_2023_2255_MOESM4_ESM.xlsx-DMG_H3K27_deletions-Extended_Data_Table_2_Significant_regions_of_DNA_copy-number_alterations_by_DNA_methylation_class
Caption: methylation classes (Fig. 1c, Extended Data Fig. 1 and Supplementary Table 1). Besides LGG (**2**)  Supplementary Table 2
Genes (30): LRRC55, OR5AK2, OR5AP2, OR5AR1, OR5AS1, OR5J2, OR5M1, OR5M10, OR5M11, OR5M3, OR5M8, OR5M9, OR5T1, OR5T2, OR5T3, OR8H1, OR8H2, OR8H3, OR8I2, OR8J1, OR8J3, OR8K1, OR8K3, OR8K5, OR8U1, OR8U3, OR8U8, OR9G1, OR9G4, OR9G9

Column: 41591_2023_2255_MOESM4_ESM.xlsx-DMG_H3K27_deletions-Unnamed_3
Caption: methylation classes (Fig. 1c, Extended Data Fig. 1 and Supplementary Table 1). Besides LGG (**2**)  Supplementary Table 2
Genes (25): HBB, HBD, HBE1, HBG1, HBG2, MMP26, OR51A2, OR51A4, OR51A7, OR51B2, OR51B4, OR51B6, OR51F1, OR51F2, OR51G1, OR51G2, OR51L1, OR51S1, OR51T1, OR51V1, OR52A1, OR52A5, OR52E2, OR52J3, OR52R1

Column: 41591_2023_2255_MOESM4_ESM.xlsx-DMG_H3K27_deletions-Unnamed_9
Caption: methylation classes (Fig. 1c, Extended Data Fig. 1 and Supplementary Table 1). Besides LGG (**2**)  Supplementary Table 2
Genes (10): MRPL16, MS4A14, MS4A2, MS4A3, MS4A4A, MS4A6A, MS4A6E, MS4A7, OOSP2, TCN1

Column: 41591_2023_2255_MOESM4_ESM.xlsx-DMG_H3K27_deletions-Unnamed_11
Caption: methylation classes (Fig. 1c, Extended Data Fig. 1 and Supplementary Table 1). Besides LGG (**2**)  Supplementary Table 2
Genes (15): CLEC14A, DORIP1, FBXO33, FOXA1, FSCB, GEMIN2, LRFN5, MIA2, MIPOL1, PAX9, PNN, SEC23A, SLC25A21, SSTR1, TRAPPC6B

Column: 41591_2023_2255_MOESM4_ESM.xlsx-DMG_H3K27_deletions-Unnamed_12
Caption: methylation classes (Fig. 1c, Extended Data Fig. 1 and Supplementary Table 1). Besides LGG (**2**)  Supplementary Table 2
Genes (15): ASPA, OR1A1, OR1A2, OR1D2, OR1D4, OR1D5, OR1E1, OR1E2, OR1G1, OR3A1, OR3A2, OR3A3, RAP1GAP2, SPATA22, TRPV3

Column: 41591_2023_2255_MOESM4_ESM.xlsx-DMG_H3K27_deletions-Unnamed_13
Caption: methylation classes (Fig. 1c, Extended Data Fig. 1 and Supplementary Table 1). Besides LGG (**2**)  Supplementary Table 2
Genes (8): CCNG1, GABRA1, GABRA6, GABRB2, GABRG2, HMMR, MAT2B, NUDCD2

Column: 41591_2023_2255_MOESM4_ESM.xlsx-DMG_H3K27_deletions-Unnamed_15; 41591_2023_2255_MOESM4_ESM.xlsx-ETMR_deletions-Unnamed_10
Caption: methylation classes (Fig. 1c, Extended Data Fig. 1 and Supplementary Table 1). Besides LGG (**2**)  Supplementary Table 2
Genes (14): CYLC2, GRIN3A, NIPSNAP3A, OR13C2, OR13C3, OR13C4, OR13C5, OR13C8, OR13C9, OR13D1, OR13F1, PPP3R2, RNF20, SMC2

Column: 41591_2023_2255_MOESM4_ESM.xlsx-DMG_H3K27_deletions-Unnamed_16
Caption: methylation classes (Fig. 1c, Extended Data Fig. 1 and Supplementary Table 1). Besides LGG (**2**)  Supplementary Table 2
Genes (7): ATOH7, DNAJC12, HERC4, HNRNPH3, MYPN, PBLD, SIRT1

Column: 41591_2023_2255_MOESM4_ESM.xlsx-DMG_H3K27_deletions-Unnamed_17; 41591_2023_2255_MOESM4_ESM.xlsx-EPN_PFA_deletions-Unnamed_7
Caption: methylation classes (Fig. 1c, Extended Data Fig. 1 and Supplementary Table 1). Besides LGG (**2**)  Supplementary Table 2
Genes (11): C6orf141, CRISP1, CRISP2, CRISP3, DEFB110, DEFB112, DEFB113, DEFB114, PGK2, RHAG, TFAP2D

Column: 41591_2023_2255_MOESM4_ESM.xlsx-DMG_H3K27_deletions-Unnamed_18
Caption: methylation classes (Fig. 1c, Extended Data Fig. 1 and Supplementary Table 1). Besides LGG (**2**)  Supplementary Table 2
Genes (12): ADPRM, GAS7, MYH1, MYH13, MYH2, MYH3, MYH4, MYH8, PIRT, RCVRN, SCO1, TMEM220

Column: 41591_2023_2255_MOESM4_ESM.xlsx-DMG_H3K27_deletions-Unnamed_28
Caption: methylation classes (Fig. 1c, Extended Data Fig. 1 and Supplementary Table 1). Besides LGG (**2**)  Supplementary Table 2
Genes (5): HTR1B, IMPG1, IRAK1BP1, MYO6, PHIP

Column: 41591_2023_2255_MOESM4_ESM.xlsx-DMG_H3K27_deletions-Unnamed_32
Caption: methylation classes (Fig. 1c, Extended Data Fig. 1 and Supplementary Table 1). Besides LGG (**2**)  Supplementary Table 2
Genes (6): CHL1, CNTN4, CNTN6, CRBN, IL5RA, TRNT1

Column: 41591_2023_2255_MOESM4_ESM.xlsx-DMG_H3K27_deletions-Unnamed_33
Caption: methylation classes (Fig. 1c, Extended Data Fig. 1 and Supplementary Table 1). Besides LGG (**2**)  Supplementary Table 2
Genes (835): ABLIM3, ACOT12, ACSL6, ACTBL2, ADAM19, ADAMTS12, ADAMTS16, ADAMTS19, ADAMTS2, ADAMTS6, ADCY2, ADGRV1, ADRA1B, ADRB2, AFAP1L1, AFF4, AGGF1, AGXT2, AHRR, ALDH7A1, AMACR, ANKH, ANKHD1, ANKHD1-EIF4EBP3, ANKRA2, ANKRD31, ANKRD33B, ANKRD34B, ANKRD55, ANXA2R, ANXA6, AP3B1, AP3S1, APBB3, APC, ARAP3, ARB2A, ARHGAP26, ARHGEF28, ARHGEF37, ARL10, ARL15, ARRDC3, ARSB, ARSI, ARSK, ATG10, ATG12, ATOX1, ATP10B, ATP6V0E1, ATPSCKMT, B4GALT7, BASP1, BDP1, BHMT, BHMT2, BNIP1, BOD1, BRD8, BRD9, BRIX1, BTF3, BTNL3, BTNL8, BTNL9, C1QTNF2, C1QTNF3, C5orf15, C5orf22, C5orf24, C5orf34, C5orf46, C5orf47, C5orf52, C5orf58, C5orf63, C6, C7, C9, CAMK2A, CAMK4, CAMLG, CANX, CAPSL, CARD6, CARTPT, CAST, CATSPER3, CBY3, CCDC112, CCDC125, CCDC127, CCDC152, CCDC69, CCL28, CCNB1, CCNG1, CCNH, CCNI2, CCNJL, CCNO, CCT5, CD14, CD180, CD74, CDC20B, CDC23, CDC25C, CDC42SE2, CDH10, CDH12, CDH18, CDH6, CDH9, CDHR2, CDK7, CDKL3, CDO1, CDX1, CENPH, CENPK, CEP120, CEP72, CERT1, CETN3, CFAP90, CHD1, CHSY3, CKMT2, CLINT1, CLK4, CLPTM1L, CLTB, CMBL, CMYA5, CNOT6, CNOT8, COL23A1, COMMD10, COX7C, CPEB4, CPLANE1, CPLX2, CREBRF, CRHBP, CSF1R, CSF2, CSNK1A1, CSNK1G3, CTNNA1, CTNND2, CTXN3, CWC27, CXCL14, CXXC5, CYFIP2, CYSTM1, DAB2, DAP, DBN1, DCANP1, DCP2, DCTN4, DDX4, DDX41, DDX46, DELE1, DEPDC1B, DHFR, DHX29, DIAPH1, DIMT1, DMGDH, DMXL1, DNAH5, DNAJC18, DNAJC21, DND1, DOCK2, DOK3, DPYSL3, DRD1, DROSHA, DTWD2, DUSP1, EBF1, ECSCR, EDIL3, EFCAB9, EFNA5, EGFLAM, EGR1, EIF4E1B, EIF4EBP3, ELL2, ELOVL7, EMB, ENC1, EPB41L4A, ERAP1, ERAP2, ERBIN, ERCC8, ERGIC1, ESM1, ETF1, EXOC3, F12, F2R, F2RL1, F2RL2, FABP6, FAF2, FAM114A2, FAM13B, FAM151B, FAM153A, FAM169A, FAM170A, FAM174A, FAM193B, FAM53C, FAM81B, FASTKD3, FAT2, FAXDC2, FBLL1, FBN2, FBXL17, FBXL7, FBXO38, FBXO4, FBXW11, FCHO2, FCHSD1, FEM1C, FER, FGF1, FGF10, FGF18, FGFR4, FLT4, FNDC9, FNIP1, FOXD1, FOXI1, FST, FSTL4, FTMT, FYB1, G3BP1, GABRA1, GABRA6, GABRB2, GABRG2, GABRP, GALNT10, GAPT, GARIN3, GCNT4, GDF9, GDNF, GEMIN5, GFM2, GFPT2, GFRA3, GHR, GIN1, GLRA1, GLRX, GM2A, GMCL2, GNPDA1, GOLPH3, GPBP1, GPR150, GPR151, GPRIN1, GPX3, GPX8, GRAMD2B, GRIA1, GRK6, GRM6, GRPEL2, GRXCR2, GTF2H2, GTF2H2C, GTF2H2C_2, GZMA, GZMK, HAND1, HAPLN1, HARS1, HARS2, HAVCR1, HAVCR2, HBEGF, HCN1, HDAC3, HEXB, HIGD2A, HINT1, HK3, HMGCR, HMGCS1, HMGXB3, HMHB1, HMMR, HNRNPA0, HNRNPAB, HNRNPH1, HOMER1, HRH2, HSD17B4, HSPA4, HSPA9, HSPB3, HTR1A, HTR4, ICE1, IGIP, IK, IL12B, IL13, IL17B, IL3, IL31RA, IL4, IL5, IL6ST, IL7R, IL9, INSYN2B, IPO11, IQGAP2, IRF1, IRGM, IRX1, IRX2, IRX4, ISL1, ISOC1, ITGA1, ITGA2, ITK, JADE2, JAKMIP2, JMY, KCNIP1, KCNMB1, KCNN2, KCTD16, KDM3B, KGD4, KIAA0825, KIAA1191, KIF20A, KIF2A, KIF3A, KIF4B, KLHL3, LARP1, LARS1, LCP2, LEAP2, LECT2, LHFPL2, LIFR, LIX1, LMAN2, LMBRD2, LMNB1, LNPEP, LOX, LPCAT1, LRRC14B, LRRC70, LRRTM2, LSM11, LTC4S, LVRN, LYRM7, LYSMD3, MACIR, MACROH2A1, MAML1, MAN2A1, MAP1B, MAP3K1, MAPK9, MARCHF11, MARCHF3, MARCHF6, MARVELD2, MAST4, MAT2B, MATR3, MBLAC2, MCC, MCCC2, MCIDAS, MCTP1, MED10, MED7, MEF2C, MEGF10, MFAP3, MGAT1, MGAT4B, MIER3, MOCS2, MRNIP, MROH2B, MRPL22, MRPL36, MRPS27, MRPS30, MSH3, MSX2, MTMR12, MTREX, MTRR, MTX3, MXD3, MYO10, MYOT, MYOZ3, MZB1, N4BP3, NADK2, NAIP, NDFIP1, NDST1, NDUFA2, NDUFAF2, NDUFS4, NDUFS6, NEURL1B, NEUROG1, NHP2, NIM1K, NIPAL4, NIPBL, NKD2, NKX2-5, NLN, NME5, NMUR2, NNT, NOP16, NPM1, NPR3, NR2F1, NR3C1, NREP, NRG2, NSA2, NSD1, NSG2, NSUN2, NUDCD2, NUDT12, NUP155, OCLN, OR2V2, OR2Y1, OR4F16, OR4F29, OR4F3, OSMR, OTP, OTULIN, OTULINL, OXCT1, P4HA2, PAIP1, PAIP2, PAM, PANK3, PARP8, PCBD2, PCDH1, PCDH12, PCDHA1, PCDHA10, PCDHA11, PCDHA12, PCDHA13, PCDHA2, PCDHA3, PCDHA4, PCDHA5, PCDHA6, PCDHA7, PCDHA8, PCDHA9, PCDHAC1, PCDHAC2, PCDHB1, PCDHB10, PCDHB11, PCDHB12, PCDHB13, PCDHB14, PCDHB15, PCDHB16, PCDHB2, PCDHB3, PCDHB4, PCDHB5, PCDHB6, PCDHB7, PCDHB8, PCDHB9, PCDHGA1, PCDHGA10, PCDHGA11, PCDHGA12, PCDHGA2, PCDHGA3, PCDHGA4, PCDHGA5, PCDHGA6, PCDHGA7, PCDHGA8, PCDHGA9, PCDHGB1, PCDHGB2, PCDHGB3, PCDHGB4, PCDHGB5, PCDHGB6, PCDHGB7, PCDHGC3, PCDHGC4, PCDHGC5, PCSK1, PCYOX1L, PDCD6, PDE4D, PDE6A, PDE8B, PDGFRB, PDLIM4, PDLIM7, PDZD2, PELO, PFDN1, PFN3, PGGT1B, PHAX, PHYKPL, PIK3R1, PITX1, PJA2, PKD2L2, PLAC8L1, PLCXD3, PLEKHG4B, PLK2, PLPP1, POC5, POLK, POLR3G, POU4F3, POU5F2, PPARGC1B, PPIC, PPIP5K2, PPP1R2B, PPP2CA, PPP2R2B, PPWD1, PRDM6, PRDM9, PRELID1, PRELID2, PRKAA1, PRLR, PROB1, PROP1, PRR16, PRR7, PRRC1, PSD2, PTCD2, PTGER4, PTTG1, PURA, PWWP2A, RAB24, RAB3C, RACK1, RAD1, RAD17, RAD50, RAI14, RANBP17, RANBP3L, RAPGEF6, RARS1, RASA1, RASGEF1C, RASGRF2, RBM22, RBM27, REEP2, REEP5, RELL2, RETREG1, RFESD, RGMB, RGS14, RGS7BP, RHOBTB3, RICTOR, RIMOC1, RIOK2, RMND5B, RNF130, RNF14, RNF145, RNF180, RNF44, ROPN1L, RPL26L1, RPL37, RPS14, RPS23, RUFY1, RXFP3, S100Z, SAP30L, SAR1B, SCAMP1, SCGB3A1, SCGB3A2, SDHA, SEC24A, SELENOP, SEMA5A, SEMA6A, SEPTIN8, SERF1A, SERF1B, SERINC5, SETD9, SFXN1, SGCD, SGTB, SH3PXD2B, SH3RF2, SH3TC2, SHISAL2B, SHROOM1, SIL1, SIMC1, SKIC3, SKP1, SKP2, SLC12A2, SLC12A7, SLC1A3, SLC22A4, SLC22A5, SLC23A1, SLC25A2, SLC25A46, SLC25A48, SLC26A2, SLC27A6, SLC30A5, SLC34A1, SLC35A4, SLC36A1, SLC36A2, SLC36A3, SLC38A9, SLC45A2, SLC4A9, SLC6A18, SLC6A19, SLC6A3, SLC6A7, SLC9A3, SLCO4C1, SLCO6A1, SLF1, SLIT3, SLU7, SMAD5, SMIM15, SMIM3, SMN1, SMN2, SNCAIP, SNCB, SNX18, SNX2, SNX24, SOWAHA, SOX30, SPARC, SPATA24, SPATA9, SPDL1, SPEF2, SPINK1, SPINK13, SPINK14, SPINK5, SPINK6, SPINK7, SPINK9, SPMIP10, SPOCK1, SPRY4, SPZ1, SQSTM1, SRA1, SRD5A1, SREK1, SREK1IP1, SRFBP1, SRP19, SSBP2, ST8SIA4, STARD4, STC2, STING1, STK10, STK32A, SUB1, SV2C, SYNPO, TAF7, TAF9, TARS1, TAS2R1, TBC1D9B, TBCA, TCERG1, TCF7, TCOF1, TENM2, TENT2, TENT4A, TERT, TGFBI, THBS4, THG1L, THOC3, TICAM2, TIFAB, TIGD6, TIMD4, TLX3, TMCO6, TMED7, TMED7-TICAM2, TMED9, TMEM161B, TMEM167A, TMEM171, TMEM174, TMEM232, TMEM267, TNFAIP8, TNIP1, TNPO1, TPPP, TRAPPC13, TRIM23, TRIM36, TRIM41, TRIM52, TRIM7, TRIO, TRIP13, TRPC7, TSLP, TSPAN17, TSSK1B, TTC1, TTC23L, TTC33, TXNDC15, UBE2B, UBE2D2, UBE2QL1, UBLCP1, UBTD2, UGT3A1, UGT3A2, UIMC1, UNC5A, UQCRQ, UTP15, VCAN, VDAC1, WDR36, WDR41, WDR55, WDR70, WNT8A, WWC1, XRCC4, XTBD1, YIPF5, YTHDC2, ZBED3, ZBED8, ZBTB35, ZCCHC10, ZCCHC9, ZDHHC11, ZFP2, ZFP62, ZFR, ZFYVE16, ZMAT2, ZNF300, ZNF346, ZNF354A, ZNF354B, ZNF354C, ZNF366, ZNF454, ZNF474, ZNF608, ZNF622, ZNF879, ZSWIM6
